Source: Rummagene, which extracts columns of genes from supplementary tables. Genes are given as human symbols even where the study used another organism, and not in the table's order.

Genes (1033): ABCG4, ABHD13, ABHD17A, ABHD2, ABHD5, ABHD6, ABTB1, ACSL6, ACVR1, ADAM15, ADAM23, ADCY1, ADCY2, ADCY9, ADGRB3, ADO, AGGF1, AGO1, AGO4, AGPAT3, AHCYL1, AHCYL2, AHNAK2, AHR, AIDA, AIFM2, AJUBA, AKT2, AMMECR1, ANGPTL2, ANKRD12, ANKRD13A, ANKRD28, ANKRD33B, ANKRD44, ANKRD52, ANO8, ANXA7, AP1G1, AP1S3, AP3S1, APLN, APPL2, ARB2A, ARF6, ARHGAP31, ARHGAP42, ARHGAP44, ARHGAP5, ARHGEF18, ARHGEF7, ARID4B, ARK2N, ARMC1, ASH1L, ASPH, ASPNAT, ATG14, ATG7, ATOH8, ATP11A, ATP11B, ATP1B1, ATP2B2, ATPAF1, ATXN1, ATXN1L, AURKA, AXIN1, AZIN1, B3GALT2, B4GALT5, BACH1, BACH2, BAG4, BAZ1A, BAZ2A, BBX, BCAP31, BCL11A, BCL11B, BCL2L11, BCL2L13, BCOR, BCORL1, BDP1, BEND3, BEND6, BICRAL, BLOC1S5, BLTP3A, BMP7, BNIP2, BRD1, BRWD3, BSN, BTAF1, C11orf87, C1GALT1, C1QTNF3, C21orf91, C2CD2, C2CD4C, C2orf68, C6orf47, CABLES2, CACFD1, CACNA1C, CACNA1G, CACNA1H, CACNA1I, CACNB2, CADM2, CADPS, CADPS2, CALCOCO1, CALM3, CALN1, CAMK2A, CAMKK2, CAPN2, CBFA2T2, CCDC167, CCDC47, CCDC85C, CCNG2, CCNY, CCT6A, CCZ1B, CD2AP, CD83, CDC37L1, CDC42, CDC42BPA, CDC42EP2, CDCA7L, CDH12, CDH20, CDH8, CDK19, CDK6, CEACAM19, CELF2, CEND1, CEP63, CEP85L, CERK, CFL2, CHD1, CHD7, CHD9, CHGA, CHM, CHORDC1, CHST10, CILK1, CISD1, CLASP2, CLEC16A, CNEP1R1, CNN2, CNOT6L, CNST, CNTN3, COCH, COL5A1, COPS2, CPD, CPEB3, CPNE8, CPSF6, CREB5, CRKL, CSDC2, CSE1L, CSNK1G3, CSTF2T, CTBP1, CTDSP2, CTDSPL, CTSF, CTTNBP2, CTTNBP2NL, CUL3, CUL4A, CUX1, CXADR, CXCL12, CYB5R4, CYYR1, DAB2IP, DAG1, DBN1, DCAF8, DCBLD2, DCDC2, DCLK1, DCLK2, DCP1A, DCP2, DDX3X, DENND11, DENND1A, DENND1B, DENND4B, DESI1, DESI2, DEXI, DFFB, DHX40, DIP2C, DIPK2A, DIRAS1, DIRAS2, DLGAP1, DMXL1, DNAJB1, DNAJB12, DNAJB5, DNAJC4, DNAL1, DOK6, DR1, DSP, DSTYK, DTNA, DTX2, DUS2, DUSP10, DUSP4, DUSP5, DUSP8, DVL2, E2F6, E2F7, EDIL3, EFCAB14, EFEMP2, EFNA2, EFNA3, EFNB2, EFR3A, EHBP1L1, EIF2S3, EIF4G2, ELAVL3, ELFN2, ELMOD2, ELOVL1, ELOVL2, EML3, EML6, EMSY, EN2, ENHO, ENTPD7, EPC2, EPHA5, EPHA7, EPHA8, EPHB3, EPS8, ERBB4, ERBIN, ESRRA, ESRRG, ETFB, EZH2, FAM117B, FAM135B, FAM167A, FAM20C, FAM222B, FAM76B, FAM78A, FAM81A, FAT3, FBN2, FBXL17, FBXL7, FBXO32, FBXO33, FBXW7, FGD4, FGF11, FGF9, FHIP2B, FHL3, FKBP1A, FKBP4, FMNL2, FNBP1L, FNDC5, FNIP1, FOXK1, FOXN3, FOXP2, FOXP4, FRS2, FRY, FSTL1, FURIN, FUT9, FXYD6, FZD3, GABBR2, GALNT1, GAN, GAREM1, GCA, GDAP2, GFPT1, GIGYF1, GIT2, GJC1, GK5, GLCE, GLIS2, GLRX3, GLS, GM2A, GNA13, GOLGA3, GORASP2, GPAM, GPATCH8, GPCPD1, GPD2, GPR137B, GPR158, GPR180, GPR26, GPR85, GPR88, GRAMD4, GREB1, GREM2, GRIA1, GRIA4, GRIN2A, GRIP1, GRK6, GRM2, GRM5, GSK3B, GTPBP10, GUCY1A2, GULP1, GXYLT1, H3-3B, HAPLN2, HAS3, HCFC2, HCN2, HCRT, HDX, HEG1, HERC3, HERPUD2, HEY2, HIC1, HIP1R, HIPK2, HLTF, HMGCLL1, HMGN3, HNRNPA3, HNRNPDL, HNRNPU, HOXC4, HTT, HYCC2, IBTK, ICMT, IDE, IDH1, IFT20, IFT56, IGFBP5, IGLON5, IKZF1, IKZF4, IMPA2, IMPACT, INAFM1, ING2, INPP5A, INTS2, IQSEC1, IRS2, ISM2, ITGA5, ITGA9, ITPRID2, JADE1, JADE2, JDP2, JMY, KAT2B, KAT5, KCNA2, KCNB2, KCNC1, KCND1, KCND2, KCNH1, KCNJ3, KCNMB2, KCTD12, KDELR3, KDM1A, KDM4A, KDM5B, KDM7A, KHDC4, KIAA1671, KIF3B, KIT, KLF11, KLF12, KLF15, KLF2, KLF4, KLHL17, KLHL28, KLHL3, KMT2A, KPNA1, LAPTM4B, LATS2, LBH, LBX1, LDLRAD4, LEMD2, LEMD3, LEPROT, LGI3, LHFPL2, LIFR, LIMCH1, LMBR1L, LMTK2, LPCAT1, LRATD1, LRCH1, LRP12, LRP6, LRRC10B, LRRC20, LRRC4, LRRN3, LRRTM4, LURAP1L, LUZP1, LUZP2, LZTS3, MAF, MAFK, MAML1, MAN2A1, MAP2K4, MAP3K1, MAP3K13, MAP3K14, MAP3K2, MAP3K20, MAP4K2, MAPK10, MAPK1IP1L, MAPKAPK2, MARCHF7, MARCHF9, MARK1, MARK3, MASP1, MAST4, MAX, MBD2, MBD6, MBNL2, MBOAT2, MBTPS2, MCTS1, MED1, MED14, MED27, MEF2A, MEGF11, MEGF9, METTL9, MGAT5B, MGLL, MGRN1, MIA3, MID2, MIER3, MIMS2, MINAR1, MKRN2, MLC1, MLXIP, MOB4, MOSMO, MPP1, MRGBP, MSANTD2, MSI1, MSRB3, MTDH, MTF1, MTFR1, MTMR4, MTSS1, MTUS2, MXD1, MXRA7, MYO1B, MYO1C, MYO1D, NAA15, NAA25, NAB2, NACC2, NATD1, NBEA, NBEAL2, NCK1, NCKAP5, NCLN, NCOA1, NCOA2, NCOA3, NDST1, NECAB3, NECAP1, NECTIN1, NEFH, NEFL, NETO1, NEUROD1, NEUROD2, NEUROD4, NF1, NFASC, NFATC1, NFIA, NFIB, NFIX, NFYB, NFYC, NHERF2, NINL, NIPA1, NIPBL, NKAIN1, NKAPD1, NLGN4X, NLGN4Y, NOTCH1, NOVA1, NPC1, NR3C1, NREP, NRG2, NRG3, NRP1, NRXN1, NRXN3, NSF, NSG1, NSUN4, NT5DC2, NTAQ1, NUBPL, NUCKS1, NUDCD3, NXT2, OPCML, OSBP2, OSBPL3, OSBPL8, OSER1, OSGEP, OSTM1, OTUD7B, OXR1, OXSR1, PAFAH1B2, PAIP1, PANX2, PAQR3, PAQR7, PARD3, PARP8, PAXBP1, PCDH9, PCGF5, PCMTD1, PDCD6, PDCD6IP, PDCL, PDE10A, PDE1B, PDE4A, PDE4D, PDE7A, PDLIM3, PDS5A, PDZD2, PEX3, PFKFB4, PGM2, PGP, PHACTR4, PHC3, PHF20, PHF3, PHIP, PHLPP2, PHTF2, PIAS2, PIK3R3, PIP4K2C, PIP4P2, PIP5KL1, PITPNA, PITPNM2, PKDCC, PKN2, PLA2G15, PLCB1, PLEKHA5, PLEKHA8, PLEKHB2, PLEKHG3, PLEKHO2, PLK2, PLXNA2, PLXNA3, PLXNB2, PMEPA1, PNKD, POLR2C, PPARGC1A, PPARGC1B, PPCS, PPM1E, PPP1CB, PPP1R14B, PPP1R16B, PPP1R7, PPP1R9A, PPP2R5C, PPP4R3A, PPP5C, PPP6R2, PRADC1, PRDM16, PRKAA1, PRKAB1, PRKAB2, PRKAG2, PRKAR2B, PRKD3, PRR16, PRR36, PRRT4, PRTG, PTBP1, PTGES2, PTGFRN, PTN, PTP4A3, PTPN14, PTPN2, PTPN5, PTPRD, PURA, PURB, PXN, QKI, QSER1, RAB11A, RAB11B, RAB35, RAB8A, RAB9A, RAC1, RAD52, RALBP1, RANBP2, RANBP9, RAP2C, RAPGEF5, RAPH1, RASGRF1, RASIP1, RASSF8, RAVER2, RBBP6, RBM12, RBM24, RBM27, RBM41, RBMS3, RCAN2, RCC1, RCN3, RCOR2, RELL1, RELL2, REPIN1, RETREG3, REXO1, RFTN1, RGMB, RGS6, RGS7BP, RHOBTB1, RIC1, RIC8B, RICTOR, RIMKLA, RIMKLB, RIMS3, RIMS4, RMND5A, RNF10, RNF138, RNF141, RNF150, RNF152, RNF157, RNF180, RNF39, RNF4, RNF6, RORA, RPGRIP1L, RPL15, RPL28, RRAGD, RREB1, RRM2B, RSBN1, RSKR, RWDD4, SAR1B, SATB2, SBK1, SBNO1, SCAF11, SCN1A, SCN1B, SCN2A, SCRT1, SCRT2, SDR39U1, SEC31B, SECISBP2L, SELENOT, SEMA3B, SEMA4D, SEPTIN1, SERBP1, SERINC5, SERP1, SESTD1, SETD1B, SETD7, SEZ6L2, SFMBT2, SFXN5, SGCG, SGK1, SGPL1, SGTB, SH3BP5, SH3PXD2B, SHANK2, SHC3, SHISA9, SHISAL1, SHROOM2, SIK1, SIK2, SIPA1L2, SIPA1L3, SKI, SLC12A2, SLC12A5, SLC12A6, SLC16A6, SLC17A6, SLC19A2, SLC1A5, SLC22A23, SLC24A2, SLC24A3, SLC25A5, SLC30A4, SLC35A1, SLC35A4, SLC35E2B, SLC39A13, SLC43A2, SLC44A1, SLC45A3, SLC46A3, SLC4A7, SLC5A7, SLC6A1, SLC6A15, SLC6A17, SLC6A6, SLC6A8, SLC6A9, SLC8A1, SLMAP, SLX4, SMARCA5, SMC1A, SMC6, SMURF1, SNAP91, SNAPC1, SNN, SNRK, SNX25, SNX27, SOCS6, SORL1, SOX11, SOX6, SP1, SPATA13, SPATS2, SPHK2, SPOCK2, SPRY3, SPTB, SPTBN4, SPTLC1, SPTLC2, SPTY2D1, SRC, SRGAP3, SRPK2, SRPRA, SRSF6, SS18, SSBP3, SSR1, SSX2IP, ST13, ST6GAL2, STAC, STAC2, STK11, STK35, STK38, STK38L, STK40, STRBP, STRN, STX17, STX1B, STXBP5L, STYX, SUB1, SULF1, SUZ12, SV2A, SWT1, SYN2, SYN3, SYNCRIP, SYNDIG1, SYNJ1, SYT1, SZRD1, TAB3, TADA2B, TAF15, TAFA5, TARDBP, TBC1D1, TBC1D12, TBL1XR1, TCF12, TCF3, TCF4, TDRD7, TEAD1, TECPR2, TEF, TENT4A, TET3, TFAP2A, TFAP2C, THNSL1, THRB, TJP1, TLCD4, TMC7, TMED5, TMEM132B, TMEM135, TMEM170B, TMEM218, TMEM229B, TMEM33, TMEM50B, TMEM87B, TMF1, TMPO, TMX1, TNFAIP1, TNRC6B, TNXB, TOP1, TOR1B, TOX3, TPBGL, TPCN1, TRAF3, TRAM2, TRIM23, TRIM3, TRIM33, TRIM36, TRIM67, TRMT2B, TRMT6, TRMT9B, TRPC3, TRPS1, TSC22D2, TSLIG3A, TSN, TSNAX, TSPAN33, TSSK6, TSTD3P, TTC28, TTC9, TULP4, TUT1, TWIST1, UBE2G1, UBE2G2, UBE2H, UBE2K, UBE2W, UBE2Z, UBE3C, UBN2, UBTD2, UBXN4, UGP2, ULK2, UNC79, URB2, USF2, USP28, USP30, USP36, USP38, USP45, USP46, VARS1, VASH2, VAX1, VKORC1, VMA21, VPS36, VPS37A, VWA5B2, WBP1L, WNT7A, WSB1, WWC1, WWP2, XPO4, XRN1, XRRA1, YBX1, YBX3, YIPF6, YTHDC1, YTHDF3, ZBTB18, ZBTB21, ZBTB34, ZBTB38, ZBTB4, ZBTB44, ZBTB47, ZBTB7A, ZBTB7B, ZC3H12C, ZC3H3, ZC3H6, ZCCHC2, ZDHHC1, ZDHHC21, ZDHHC3, ZDHHC5, ZEB2, ZFP36L2, ZFPM2, ZFYVE16, ZMAT4, ZMYM2, ZMYM5, ZMYND11, ZNF148, ZNF217, ZNF280C, ZNF326, ZNF385A, ZNF385D, ZNF449, ZNF512, ZNF516, ZNF619, ZNF652, ZNF654, ZNF710, ZNF76, ZNF770, ZNHIT6, ZZEF1
Column: mmc2.xlsx-MIR137_DA-Gene_Symbol
Caption: ancestry? To address these questions, we have compiled 10 gene sets (Tables 1 and **S1**)  Table S1. List of genes in each gene set used for PRS analysis, related to Table 1, Figures 1, 2, 4, and 5

Genes (990): ABCG4, ABHD13, ABHD2, ABHD5, ABHD6, ABTB1, ACSL6, ACTN2, ACVR1, ADAM15, ADAM23, ADCY1, ADCY2, ADCY9, ADGRB3, ADO, AGGF1, AGPAT3, AHCYL1, AHCYL2, AHNAK2, AHR, AIDA, AIFM2, AKT2, ALPK3, AMMECR1, ANGPTL2, ANKRD12, ANKRD13A, ANKRD28, ANKRD33B, ANKRD44, ANKRD52, ANO4, ANO8, ANXA7, AP1G1, AP1S3, AP3S1, APLN, APPL2, ARB2A, ARF6, ARHGAP42, ARHGAP44, ARHGAP5, ARHGEF18, ARHGEF7, ARID4B, ARK2N, ARMC1, ASH1L, ASPH, ASPNAT, ATG14, ATG7, ATOX1, ATP11A, ATP11B, ATP1B1, ATP2B2, ATPAF1, ATXN1, ATXN1L, AURKA, AXIN1, AZIN1, B3GALNT2, B3GALT2, B4GALT5, BACH1, BACH2, BAG4, BAIAP2L1, BAZ1A, BAZ2A, BBX, BCAP31, BCL11A, BCL11B, BCL2L11, BCL2L13, BCOR, BCORL1, BDP1, BEND3, BEND6, BLTP3A, BMP7, BNIP2, BRD1, BRWD3, BSN, BTAF1, C11orf87, C1GALT1, C1QTNF3, C21orf91, C2CD2, C2CD4C, C2orf68, C6orf47, CABLES2, CACNA1C, CACNA1D, CACNA1G, CACNA1H, CACNA1I, CACNB2, CADM2, CADPS, CADPS2, CALCOCO1, CALM3, CALN1, CAMK2A, CAMKK2, CAPN2, CBFA2T2, CCDC167, CCDC47, CCDC85C, CCNG2, CCNY, CCT6A, CCZ1, CD2AP, CD83, CDC37L1, CDC42, CDC42BPA, CDC42EP2, CDCA7L, CDH12, CDH20, CDH8, CDK19, CDK6, CEACAM19, CELF2, CEND1, CEP128, CEP63, CERK, CFL2, CHD1, CHD7, CHD9, CHGA, CHM, CHORDC1, CHST10, CILK1, CISD1, CLASP2, CLEC16A, CNN2, CNOT6L, CNST, CNTN3, COCH, COL5A1, COPS2, CPD, CPEB3, CPNE8, CPSF6, CREB5, CRKL, CSDC2, CSE1L, CSMD1, CSMD3, CSNK1G3, CSTF2T, CTBP1, CTDSP2, CTDSPL, CTSF, CTTNBP2, CTTNBP2NL, CUL3, CUL4A, CUX1, CXADR, CYB5R4, CYYR1, DAB2IP, DAG1, DBN1, DCAF8, DCBLD2, DCLK1, DCLK2, DCP1A, DCP2, DDX3X, DENND11, DENND1A, DENND1B, DENND4B, DEXI, DFFB, DGKG, DHX40, DIP2C, DIPK2A, DIRAS1, DIRAS2, DLGAP1, DMXL1, DNAJB1, DNAJB12, DNAJB5, DNAJC4, DNAL1, DOK6, DPYD, DR1, DRC12, DSTYK, DTNA, DTX2, DUS2, DUSP10, DUSP4, DUSP5, DUSP8, DVL2, E2F6, E2F7, EDIL3, EFEMP2, EFNA2, EFNA3, EFNB2, EFR3A, EHBP1L1, EIF2S3, EIF4G2, ELAVL3, ELFN2, ELMOD2, ELOVL1, ELOVL2, EML3, EML6, EMSY, EN2, ENHO, ENTPD7, EPC2, EPHA5, EPHA7, EPHA8, EPHB3, EPS8, ERBB4, ERBIN, ESRRA, ESRRG, ETFB, EZH2, FAM117B, FAM135B, FAM167A, FAM20C, FAM76B, FAM81A, FAT3, FBN2, FBXL17, FBXL7, FBXO33, FBXW7, FGD4, FGF11, FGF9, FHIP2B, FHL3, FKBP1A, FKBP4, FMNL2, FNBP1L, FNDC5, FNIP1, FOXK1, FOXN3, FOXP2, FOXP4, FRMD6, FRS2, FRY, FSTL1, FURIN, FUT9, FXYD6, FZD3, GABBR2, GABRA1, GALNT1, GAN, GCA, GDAP2, GFPT1, GIGYF1, GIT2, GJC1, GK5, GLCE, GLIS2, GLRX3, GLS, GM2A, GNA13, GOLGA3, GORASP2, GPAM, GPATCH8, GPCPD1, GPD2, GPR137B, GPR158, GPR180, GPR26, GPR85, GPX7, GRAMD4, GREB1, GREM2, GRIA1, GRIA4, GRIN2A, GRIP1, GRK6, GRM2, GRM5, GSK3B, GTPBP10, GUCY1A2, GULP1, GXYLT1, H3-3B, HAPLN2, HAS3, HCFC2, HCN2, HDX, HEG1, HERC3, HERPUD2, HIP1R, HIPK2, HLF, HLTF, HMGCLL1, HMGN3, HNRNPA3, HNRNPU, HTR2C, HTT, HYCC2, IBTK, ICMT, IDE, IDH1, IFT20, IFT56, IGFBP5, IGLON5, IKZF4, IMPA2, IMPACT, INAFM1, ING2, INPP5A, INTS2, IQSEC1, IRS2, ITGA5, ITGA9, ITPRID2, JADE1, JADE2, JDP2, JMY, KAT2B, KAT5, KCNA2, KCNB2, KCNC1, KCND1, KCND2, KCNH1, KCNJ3, KCNMB2, KCTD12, KDELR3, KDM1A, KDM4A, KDM5B, KDM7A, KHDC4, KIAA1671, KIF3B, KIT, KLF11, KLF12, KLF15, KLHL17, KLHL28, KLHL3, KPNA1, LAPTM4B, LATS2, LBH, LEMD2, LEMD3, LEPROT, LGI3, LHFPL2, LIFR, LIMCH1, LMBR1L, LMTK2, LONRF3, LRATD1, LRCH1, LRP12, LRP6, LRRC10B, LRRC20, LRRC4, LRRN3, LRRTM4, LUZP1, LUZP2, LVRN, MAF, MAFK, MAML1, MAN2A1, MAP2K4, MAP3K1, MAP3K13, MAP3K14, MAP3K2, MAP4K2, MAPK10, MAPK1IP1L, MAPKAPK2, MARK1, MARK3, MASP1, MAST4, MAX, MBD2, MBD6, MBNL2, MBOAT2, MBTPS2, MCTS1, MED1, MED14, MED27, MEF2A, MEGF9, METTL9, MGAT5B, MGLL, MGRN1, MIA3, MID2, MIER3, MINAR1, MKRN2, MLC1, MLXIP, MOSMO, MPP1, MSI1, MSRB3, MTDH, MTF1, MTFR1, MTMR4, MTSS1, MTUS2, MXD1, MXRA7, MYO1B, MYO1C, MYO1D, NAA15, NAA25, NAB2, NACC2, NATD1, NBEA, NBEAL2, NCK1, NCKAP5, NCLN, NCOA1, NCOA2, NCOA3, NDST1, NECAB3, NECAP1, NECTIN1, NEFH, NEFL, NETO1, NEUROD1, NEUROD2, NEUROD4, NF1, NFASC, NFIA, NFIB, NFYB, NFYC, NHERF2, NINL, NIPA1, NIPBL, NKAIN1, NKAPD1, NLGN4X, NLGN4Y, NOTCH1, NOVA1, NPC1, NR3C1, NRG2, NRG3, NRP1, NRXN1, NRXN3, NSF, NSUN4, NT5DC2, NTAQ1, NUBPL, NUCKS1, NUDCD3, NXT2, OPCML, OSBP2, OSBPL3, OSBPL8, OSGEP, OSTM1, OTUD7B, OXR1, OXSR1, PAFAH1B2, PAIP1, PANX2, PAQR3, PAQR7, PARD3, PARP8, PCDH9, PCGF5, PCMTD1, PDCD6, PDCD6IP, PDCL, PDE10A, PDE1B, PDE4A, PDE4D, PDE7A, PDLIM3, PDS5A, PDZD2, PEX3, PFKFB4, PGM2, PGP, PHACTR4, PHC3, PHF20, PHF3, PHIP, PHLDB2, PHLPP2, PHTF2, PIAS2, PIK3R3, PIP4K2C, PIP4P2, PIP5KL1, PITPNA, PITPNM2, PKDCC, PKN2, PLA2G15, PLCB1, PLEKHA5, PLEKHA8, PLEKHB2, PLEKHG3, PLEKHO2, PLK2, PLXNA2, PLXNA3, PLXNB2, PMEPA1, PNKD, POLR2C, PPARGC1A, PPARGC1B, PPCS, PPM1E, PPP1CB, PPP1R14B, PPP1R16B, PPP1R7, PPP1R9A, PPP2R5C, PPP4R3A, PPP5C, PPP6R2, PRADC1, PRDM16, PRKAA1, PRKAB1, PRKAB2, PRKAG2, PRKAR2B, PRKD3, PRRT4, PRTG, PTBP1, PTGES2, PTGFRN, PTN, PTP4A3, PTPN14, PTPN2, PTPN5, PTPRD, PURA, PURB, PXN, QKI, QSER1, RAB11A, RAB11B, RAB35, RAB8A, RAB9A, RAC1, RAD52, RALBP1, RANBP2, RANBP9, RAP2C, RAPGEF5, RAPH1, RASGRF1, RASSF8, RAVER2, RBBP6, RBM12, RBM24, RBM27, RBM41, RBMS3, RCAN2, RCC1, RCN3, RCOR2, RELL1, RELL2, REPIN1, RETREG3, REXO1, RFTN1, RGMB, RGS6, RGS7BP, RHOBTB1, RIC1, RIC8B, RICTOR, RIMKLA, RIMKLB, RIMS3, RIMS4, RMND5A, RNF10, RNF138, RNF141, RNF150, RNF152, RNF157, RNF180, RNF39, RNF4, RNF6, RORA, RPGRIP1L, RPL15, RPL28, RRAGD, RREB1, RRM2B, RSBN1, RSKR, RWDD4, SAR1B, SATB2, SBK1, SBNO1, SCAF11, SCN1A, SCN1B, SCN2A, SCRT1, SCRT2, SDR39U1, SEC31B, SECISBP2L, SELENOT, SEMA3B, SEMA4D, SERBP1, SERINC5, SERP1, SESTD1, SETD1B, SETD7, SEZ6L2, SFMBT2, SFXN5, SGCG, SGK1, SGO1, SGPL1, SGTB, SH3BP5, SH3PXD2B, SHANK2, SHC3, SHISA9, SHISAL1, SHROOM2, SIK1, SIK2, SIPA1L2, SIPA1L3, SKI, SLC12A2, SLC12A5, SLC12A6, SLC16A6, SLC17A6, SLC19A2, SLC1A5, SLC22A23, SLC24A3, SLC25A5, SLC30A4, SLC35A1, SLC35A4, SLC35E2B, SLC39A13, SLC43A2, SLC44A1, SLC45A3, SLC46A3, SLC4A7, SLC5A7, SLC6A1, SLC6A15, SLC6A17, SLC6A6, SLC6A8, SLC6A9, SLC8A1, SLMAP, SLX4, SMARCA5, SMC1A, SMC6, SMURF1, SNAP91, SNAPC1, SNN, SNRK, SNX25, SNX27, SOCS6, SORL1, SOX11, SOX6, SP1, SPATA13, SPATS2, SPHK2, SPOCK2, SPTB, SPTBN4, SPTLC1, SPTLC2, SPTY2D1, SRC, SRGAP3, SRPK2, SRPRA, SRSF6, SS18, SSBP3, SSR1, SSX2IP, ST13, ST18, ST3GAL3, ST6GAL2, STAC, STAC2, STK11, STK3, STK35, STK38, STK38L, STK40, STRBP, STRN, STX17, STX1B, STXBP5L, STYX, SUB1, SULF1, SUZ12, SV2A, SWT1, SYN2, SYN3, SYNCRIP, SYNJ1, SYT1, TAB3, TADA2B, TAF15, TAFA5, TARDBP, TBC1D1, TBC1D12, TBCE, TBL1XR1, TCF12, TCF3, TCF4, TDRD7, TEAD1, TECPR2, TEF, TENT4A, TET3, TFAP2C, THNSL1, TJP1, TLCD4, TMC7, TMED5, TMEM132B, TMEM135, TMEM170B, TMEM218, TMEM229B, TMEM33, TMEM50B, TMEM87B, TMF1, TMPO, TMSB15B, TMX1, TNFAIP1, TNRC6B, TNXB, TOP1, TOR1B, TOX3, TPCN1, TRAF3, TRAM2, TRIM23, TRIM3, TRIM33, TRIM36, TRIM67, TRMT2B, TRMT6, TRMT9B, TRPC3, TRPS1, TSC22D2, TSLIG3A, TSN, TSNAX, TSPAN33, TSSK6, TTC28, TTC9, TULP4, TUT1, UBE2G1, UBE2G2, UBE2H, UBE2K, UBE2W, UBE2Z, UBE3C, UBN2, UBTD2, UBXN4, UGP2, ULK2, URB2, USF2, USP28, USP30, USP36, USP38, USP45, USP46, VARS1, VASH2, VAX1, VKORC1, VMA21, VPS36, VPS37A, VWA5B2, WNT7A, WSB1, WWC1, WWP2, XPO4, XRN1, XRRA1, YBX1, YIPF6, YTHDC1, YTHDF3, ZBTB34, ZBTB38, ZBTB4, ZBTB44, ZBTB47, ZBTB7A, ZBTB7B, ZC3H12C, ZC3H3, ZC3H6, ZCCHC2, ZDHHC1, ZDHHC21, ZDHHC3, ZDHHC5, ZEB2, ZFP36L2, ZFYVE16, ZMAT4, ZMYM2, ZMYM5, ZMYND11, ZNF148, ZNF217, ZNF280C, ZNF326, ZNF385A, ZNF385D, ZNF449, ZNF512, ZNF516, ZNF619, ZNF652, ZNF654, ZNF710, ZNF76, ZNF770, ZNHIT6, ZZEF1
Column: mmc2.xlsx-MIR137_Glut-Gene_Symbol
Caption: ancestry? To address these questions, we have compiled 10 gene sets (Tables 1 and **S1**)  Table S1. List of genes in each gene set used for PRS analysis, related to Table 1, Figures 1, 2, 4, and 5

Genes (973): ABAT, ABCA5, ABTB3, ACACA, ACAP3, ACAT2, ACLY, ACSF2, ACTB, ACVR2A, ADAM12, ADAM19, ADAMTS10, ADAMTS3, ADAMTSL1, ADD2, ADD3, ADGRB3, ADGRG1, ADGRL1, ADGRL2, ADGRV1, ADM, AEN, AFAP1, AFDN, AFF1, AFF3, AGAP1, AGO1, AGO3, AGRN, AGTPBP1, AHCYL2, AHSA1, AIF1L, AIP, AJUBA, AKAP12, AKAP6, ALK, ALMS1, AMOTL2, AMPH, ANK2, ANK3, ANKRD1, ANKRD6, ANO10, ANTXR1, ANXA1, ANXA2, ANXA6, AP3B1, AP3B2, APBB2, APC, APC2, APEX1, APOBEC3C, APOE, ARF1, ARHGAP21, ARHGDIA, ARHGEF10L, ARHGEF6, ARID1B, ARID3B, ARID5B, ARMC9, ARMCX1, ARMH4, ARNT2, ARSB, ASB1, ASCL1, ASPM, ASTN1, ATCAY, ATF3, ATF4, ATM, ATP1A1, ATP1A2, ATP1A3, ATP2B1, ATP2B4, ATP6V0B, ATP6V1E1, ATP8A1, ATP9A, ATRNL1, AUTS2, AXL, B2M, B3GALT2, B3GAT1, B4GALNT4, BAG3, BAHCC1, BAK1, BANF1, BAX, BAZ2B, BBC3, BCAP31, BCAR1, BCL2L1, BEX3, BICD1, BIRC6, BLOC1S2, BLTP1, BMP1, BMPR2, BOK, BPTF, BRIP1, BRMS1, BRSK2, BTBD17, BTF3, BTG2, C14orf132, C1QBP, C1orf21, C1orf35, C2CD5, CA14, CABIN1, CACHD1, CACNA2D1, CACNG4, CADM1, CADM2, CADPS, CALM1, CALM2, CAMK4, CAMSAP2, CAP1, CAPN5, CAV1, CAVIN1, CBFA2T2, CBX5, CCDC124, CCDC14, CCDC88A, CCDC90B, CCN1, CCN2, CCND2, CCNG1, CCNG2, CCT2, CCT4, CCT5, CCT6A, CCT7, CD46, CD63, CDC42BPA, CDH11, CDH2, CDH20, CDH23, CDH4, CDIP1, CDK14, CDK5RAP2, CDKN1A, CDKN1C, CDO1, CDV3, CELF2, CELF3, CELSR1, CELSR2, CEMIP, CENPE, CENPF, CEP350, CEP78, CHD3, CHD7, CIT, CLASP1, CLASP2, CLDN6, CLEC16A, CLIC1, CLIP1, CLSTN2, CMIP, CMTM3, CNN1, CNN2, CNN3, CNR1, CNTN2, COL1A1, COL3A1, COL4A1, COL4A2, COL4A5, COL5A1, COL6A1, COL6A2, COL6A3, COLEC12, CPD, CPE, CPLANE1, CPLX2, CPNE2, CPS1, CRABP1, CRACD, CRK, CRMP1, CSPG5, CSRNP1, CSRNP3, CSRP1, CSRP2, CSTF2, CTIF, CTNNA2, CTNND2, CUX1, CXXC4, DAAM1, DAB1, DACH1, DAD1, DAPK3, DCC, DCLK1, DCLK2, DCX, DDR2, DDX21, DENND5B, DGKB, DHCR24, DHCR7, DICER1, DIP2C, DISP3, DKK1, DKK3, DLG5, DLK1, DLL1, DLL3, DMD, DMXL2, DNAAF9, DNAH1, DNAJA1, DNAJB2, DNER, DNM1, DOCK1, DOCK11, DOCK4, DOHH, DOK5, DPP10, DPYSL3, DRAM1, DRAXIN, DST, DUSP14, DUSP16, DUSP3, DUSP6, DYNC1H1, DYNC2H1, DZIP3, EBF1, EBF2, EBF3, EBF4, EDN1, EDNRB, EFCC1, EFNB2, EFNB3, EGFR, EGR1, EI24, EIF1, EIF3B, EIF3D, EIF4G3, EIF5A, ELAVL2, ELAVL4, ELOA, ELOVL6, EMID1, EMILIN2, EMP1, EN2, EP400, EPB41, EPB41L4A, EPHA2, EPHA3, EPHA7, EPHB1, EPHB2, ERBB4, ERC1, ERF, ERV3-1, ETS1, EVL, EXOC4, EYA2, F11R, FABP7, FADS1, FADS2, FARP1, FAT3, FBLN5, FBN3, FBXO22, FDFT1, FDPS, FDXR, FGD6, FGF13, FGFBP3, FGFR2, FHOD3, FIBIN, FLRT2, FMN2, FMNL2, FN1, FNDC5, FOSL1, FOSL2, FOXP2, FRAS1, FREM2, FRMD4A, FRY, FRYL, FSD1L, FST, FSTL1, FTL, FUT9, FYN, FZD3, GADD45A, GADD45B, GADD45G, GARNL3, GASK1B, GFRA1, GJA1, GLB1L2, GLDC, GLG1, GLI2, GLIPR1, GNAO1, GNG11, GNG2, GNL3, GNPDA1, GORASP2, GPCPD1, GPM6A, GPRIN3, GPX1, GREB1, GREB1L, GRIP1, GRK3, GRM2, GRWD1, GSE1, GSK3B, GTPBP4, HBEGF, HDAC7, HECTD2, HECTD4, HELLS, HEPH, HERC1, HERC2, HES5, HES6, HEXB, HEXIM1, HGSNAT, HIP1, HIPK2, HLTF, HMGCR, HMGCS1, HNRNPF, HNRNPH2, HPS6, HS3ST3B1, HSPA9, HSPB8, HUWE1, ID1, ID3, IDH1, IER2, IFFO2, IFI44L, IFT122, IGDCC3, IGDCC4, IGF2BP3, IGFBP3, IGFBP5, IGSF3, IKBIP, INKA2, INSIG1, INSM1, INSR, IPO9, IQGAP2, IQSEC1, IRAK1, IRS1, IRS2, ITGA5, ITSN1, JAGN1, JARID2, JUN, KALRN, KAT6B, KCNA2, KCND3, KCNH2, KCNH8, KCTD10, KEAP1, KIAA1549L, KIAA1755, KIDINS220, KIF15, KIF1A, KIF1C, KIF21A, KIF21B, KIF4A, KIF5C, KITLG, KLF12, KLHDC8A, KLHL24, KLHL35, KMT2C, LAMA1, LAMA2, LARGE1, LASP1, LATS2, LDLR, LGALSL, LGI2, LGR4, LHX9, LIF, LIMA1, LIN28A, LIPG, LMNA, LMX1B, LNPEP, LPL, LRBA, LRP10, LRP2, LRRC17, LRRC59, LRRN1, LRRN2, LSAMP, LSS, LTBP1, LTBP3, LUZP1, LY6H, LYPD6, LYPLA2, M6PR, MAFF, MAFK, MAGEF1, MAGI3, MAMDC2, MAML3, MAN1C1, MAP2, MAP6, MAP7, MAP7D1, MAPK10, MAPK8IP3, MARCKS, MASP1, MBD5, MCC, MCFD2, MDGA1, MDM2, MED10, MED18, MEGF6, MEGF8, MEIS1, MEIS2, METTL5, MFAP1, MIB1, MIEF1, MLC1, MLF2, MMP15, MPDZ, MPRIP, MRC2, MRFAP1, MRPL27, MRPL49, MRPS18B, MSI2, MSMO1, MTCL1, MTR, MTSS1, MTURN, MUL1, MVD, MYADM, MYBPC1, MYCBP2, MYL12A, MYL12B, MYL6, MYL9, MYLK, MYO10, MYO18A, MYO5A, MYT1, MYT1L, N4BP2, NAB1, NAB2, NAT14, NAV1, NAV2, NBAS, NBEA, NCALD, NCAM1, NCAN, NCAPG2, NCKAP5, NCOA1, NCOA2, NCOR1, NCOR2, NDNF, NDRG4, NECTIN2, NEDD4L, NEDD9, NEFM, NEGR1, NELL2, NENF, NEU1, NEUROD4, NF1, NFASC, NFIA, NFIB, NGDN, NGFR, NHLH1, NHLRC3, NIN, NKAIN1, NKAIN3, NKAIN4, NLGN1, NMNAT2, NNAT, NNT, NPAS3, NPM1, NPTX2, NR2F1, NRARP, NRAS, NRCAM, NREP, NRP1, NRXN2, NSMCE3, NTNG2, NTRK2, NUAK2, NUP210, NUTF2, OAZ1, OBSCN, ONECUT1, ONECUT2, OPRK1, OPTN, P2RX3, PACS1, PACS2, PAG1, PAK3, PALLD, PAM, PAPPA, PARD3B, PAX6, PBX1, PBX3, PCBP4, PCDH18, PCDH19, PCLO, PCM1, PCNT, PCSK1, PCSK2, PDE1A, PDE2A, PDGFB, PDLIM1, PDRG1, PDS5B, PEG10, PELO, PES1, PFN1, PGAM5, PGAP1, PHF21B, PHKB, PHLDA3, PI15, PIEZO2, PIGW, PIK3C2B, PIM1, PITHD1, PKD1, PLCH1, PLEKHA6, PLK2, PLP1, PLXDC2, PLXNA1, PLXNA2, PLXNC1, PMAIP1, POLA1, POLH, POMP, POSTN, POU2F2, PPIP5K2, PPM1D, PPM1L, PPP1R14C, PPP1R15A, PPP1R17, PPP2CB, PRDM16, PRDM8, PREX2, PRKDC, PRMT8, PRPF4, PSD3, PSMB6, PSMD12, PTCH1, PTPN13, PTPRA, PTPRD, PTPRF, PTPRG, PTPRM, PTPRN2, PTPRS, PTPRZ1, PTX3, RAB11FIP3, RAB13, RAB1A, RAB34, RAB3B, RAB3IL1, RALGAPA2, RALGPS1, RALGPS2, RAP1GAP2, RAP2B, RCAN1, REXO4, RFX3, RGCC, RGMA, RGMB, RGS16, RGS5, RGS6, RHBDL3, RHOB, RHOBTB3, RHOC, RIMS2, RIT1, RNF144A, RNF19B, RNF213, RNF43, RNPEP, ROBO1, ROBO2, ROBO3, ROR2, RPL13A, RPL7L1, RPRM, RPS19BP1, RPS27L, RPS6KA2, RRAGA, RRAGC, RRAS, RSL24D1, RTN3, RUFY3, RUNX1T1, S100A10, SACK1H, SAMD4A, SATB1, SCD, SCN3A, SCN8A, SCNM1, SCRT1, SCRT2, SCUBE1, SCUBE2, SDC1, SDC2, SDE2, SDHA, SDK1, SDK2, SEMA5A, SEMA5B, SEMA6A, SEMA6D, SERPINE1, SERPINH1, SERTAD1, SESN1, SESN2, SESN3, SETBP1, SEZ6, SEZ6L2, SFRP1, SFRP4, SH3BP4, SHANK2, SHD, SHISA5, SLC15A2, SLC16A14, SLC16A2, SLC16A9, SLC17A8, SLC1A2, SLC1A3, SLC25A25, SLC25A4, SLC2A3, SLC35A4, SLC39A1, SLC39A7, SLC3A2, SLC43A2, SLC44A2, SLC48A1, SLC4A8, SLC61A1, SLC6A15, SLC6A8, SLC7A11, SLC7A8, SLIT1, SLIT2, SMARCA2, SMCR8, SMG1, SMIM12, SMOC1, SNCAIP, SOCS3, SORCS2, SORT1, SOX11, SOX4, SOX5, SPAG9, SPARC, SPARCL1, SPHK1, SPOCK1, SPRY4, SPRYD4, SQLE, SQSTM1, SRA1, SREBF2, SRGAP1, SRGAP2, SRGAP3, SRRM4, SSTR2, ST18, ST8SIA1, ST8SIA4, STARD4, STK39, STMN2, STX3, SURF6, SVIL, SWAP70, SYNE2, SYT1, SYT2, SYT4, SZRD1, TAF13, TAF7, TAGLN, TAGLN2, TAGLN3, TAP1, TBC1D5, TBCD, TBCK, TCEAL9, TCF12, TCF25, TCF4, TENM2, TENM3, TENM4, TENT5B, TFAP2B, TFDP2, TFPI2, TGFB2, THBS1, THSD7A, TIA1, TIGAR, TIMP1, TIMP2, TLN2, TLX3, TMEM127, TMEM132B, TMEM250, TMEM255A, TMTC2, TNFAIP1, TNFAIP3, TNFRSF10B, TNFRSF10D, TNFRSF12A, TNFRSF21, TNKS, TOP2A, TOX, TP53I3, TPD52, TRAF4, TRIAP1, TRIM2, TRIM36, TRIM67, TRIM71, TRIP6, TRIR, TRMT9B, TSC2, TSPAN18, TTC28, TTC3, TTN, TTYH1, TUB, TUBB2A, UBN2, UNC13A, UNC80, UNCX, UPP1, USP34, UST, UTP3, UTRN, VASH2, VAT1L, VCAN, VCL, VDAC2, VGF, VPS13A, VPS13B, VPS13C, VPS13D, VPS18, WDFY3, WDR27, WDR3, WDR43, WDR45B, WNT3A, WNT5A, WNT7A, WNT9A, WSCD2, XKR7, XRN1, XYLT1, YRDC, ZBED11, ZC2HC1A, ZEB1, ZNF248, ZNF536, ZNF561, ZNF581, ZNF618, ZNF638, ZNF704, ZYX
Column: mmc2.xlsx-TCF4_NPC-Gene
Caption: ancestry? To address these questions, we have compiled 10 gene sets (Tables 1 and **S1**)  Table S1. List of genes in each gene set used for PRS analysis, related to Table 1, Figures 1, 2, 4, and 5

Paper: PMC8283158 (part 3 of 4)
